Gene lists read by software from the paper's tables and supplementary files (Rummagene). Names were converted to human gene symbols, whatever the organism studied; row order is not kept.

Genes (141): ADORA2B, AK4, ALDOA, ANGPTL4, ANKRD37, ANKRD44, ANKRD9, ANLN, ARHGAP15, ARHGAP45, ARHGEF6, ARL6IP5, ATM, ATP8A1, B4GALT2, BCAR1, BCL2, BMS1, BNIP3, CA12, CA9, CCL19, CD28, CD48, CD79A, CDC50B, CDCA4, CELF2, CHPT1, CNIH4, COL4A5, CORO1C, COXFA4L2, CXCL8, DOCK2, DPM2, ECE2, EIF2S1, ENPP2, EVI2A, EVI2B, FBLN5, FLI1, FRZB, GAPDH, GEMIN2, GIMAP1, GIMAP7, GMFB, GPN3, GSS, GYPC, HAUS2, HES2, HILPDA, HLA-DOB, HOMER1, ICAM2, IGF2BP2, IKZF1, IL16, INPP5D, IRAG2, IRF8, ISCU, ITM2A, KCTD11, KLHDC1, KRT17, LDHA, LDLR, LMO2, METTL22, MIF, MNAT1, MRGBP, MRPL14, MTX1, NDRG1, NME1, NTMT1, NUDT15, P4HA1, PARM1, PBXIP1, PDZD11, PEDS1, PFKFB4, PGAM1, PGF, PGK1, PLAU, PLEKHG3, PPARD, PPP4R1, PSMA7, PSMB7, PSMD2, PTGFRN, PTPRC, PVR, PYGL, RAN, RESF1, RGS5, RHOC, RHOH, RIPOR2, RNF24, RNPS1, RUBCNL, RUVBL2, S100A10, S100A3, SLC16A1, SLC25A20, SLC2A1, SLC6A8, SLCO1B3, SLIRP, SNX24, SYNE1, SYNPO2, SYNRG, TANC2, TEAD4, TFAP2C, TLR7, TMTC3, TNS4, TPBG, TPD52L2, TPI1, TRAPPC10, TRMT5, TUBB4B, VAPB, VEGFA, VEZT, XPO5, ZSCAN18
Column: 41598_2017_18462_MOESM2_ESM.xlsx-Sheet1-Table_S1_Winter_et_al_hypoxia_signature_used_to_classify_tumors_into_hypoxic_and_non-hypoxic_groups
Caption: al. containing 143 transcripts associated with tumour hypoxia (92 up-regulated and 51 down-regulated; Table **S1**)  Table S1

Paper: PMC5760628
